Paper: PMC8480099
Source: Rummagene, which extracts columns of genes from supplementary tables. Genes are given as human symbols even where the study used another organism, and not in the table's order.

Column: 12014_2021_9329_MOESM1_ESM.docx-0-Protein_name
Caption: with pulmonary function decline according to LLN (FDR < 5%, P < 3.52 × **1**)  Additional file 1: Figure S1. Pearson product-moment correlation coefficient across the proteins in the CVD II panel. The names of the proteins are listed below. Figure S2. Pearson product-moment correlation coefficient across the proteins in the CVD III panel. The names of the proteins are listed below. Figure S3. Pearson product-moment correlation coefficient across the proteins in the inflammation panel. The names of the proteins are listed below. Table S1. Results of the crude logistic model for all proteins. The number of observations is 611 in all models. Table S2. Results of the sensitivity analysis. The crude logistic model was calculated excluding all values below the lower limit of detection
Genes (30): FABP6, CTRC, ADAMTS13, BOC, CEACAM8, DKK1, CCL3, DECR1, BMP6, CD84, ACE2, DCN, AMBP, AGRP, CCL17, CBLIF, F2R, FGF21, CTSL, CD40LG, FGF23, CD4, CXCL1, ADM, F3, FABP2, ANGPT1, CA5A, AGER, FCGR2B

Column: 12014_2021_9329_MOESM1_ESM.docx-0-Protein_name_1
Genes (30): IL16, IKBKG, GH1, KITLG, LEP, HSPB1, IL27, IL18, IL1RN, NPPB, IL17D, OLR1, GDF2, LGALS9, FST, ITGB1BP2, LPL, HBEGF, IDUA, IL4R, IL6, MMP7, HMOX1, GLO1, MMP12, HAVCR1, MERTK, IL36R, HAO1, MARCO

Column: 12014_2021_9329_MOESM1_ESM.docx-0-Protein_name_2
Genes (32): PRSS27, PRELP, PRSS8, REN, SELPLG, PTX3, PIGR, SLAMF7, OSCAR, PGF, SERPINA12, TEK, PDGFB, PDCD1LG2, TNFRSF10A, VEGFD, STK4, SORT1, TNFRSF11A, TNFRSF10B, SOD2, PARP1, THPO, THBS2, VSIG2, TGM2, PAPPA, XCL1, SPON2, THBD, TNFRSF13B, SRC

Column: 12014_2021_9329_MOESM1_ESM.docx-1-Protein_name
Genes (30): CD163, AZU1, CNTN1, CCL15, DLK1, CCL2, CTSZ, ALCAM, ANPEP, EPHB4, CD93, CDH5, CXCL16, CASP3, CCL16, CSTB, F11R, FABP4, BLMH, CTSD, CPA1, CPB1, COL1A1, EGFR, CCL24, AXL, CHIT1, EPCAM, CHI3L1, ACP5

Column: 12014_2021_9329_MOESM1_ESM.docx-1-Protein_name_1
Genes (30): IL1R1, MMP3, ICAM2, IL2RA, IL18BP, HSPG2, IL1R2, IGFBP2, IL17RA, MMP9, GRN, LDLR, GDF15, KLK6, NPPB, MB, LGALS4, IGFBP7, FAS, GP6, LGALS3, IGFBP1, MPO, ITGB2, NOTCH3, IL33R, LTBR, MMP2, IL6R, MEPE

Column: 12014_2021_9329_MOESM1_ESM.docx-1-Protein_name_2
Genes (32): TNFRSF14, PI3, TFPI, SIRPA, TIMP4, SERPINE1, PCSK9, RETN, SFTPD, PLAUR, SPON1, PLAU, PGLYRP1, PON3, TFF3, TNFRSF10C, SCGB3A2, TNFSF13B, TNFRSF1B, RARRES2, PLAT, SPP1, TNFRSF11B, PECAM1, TREML2, SELE, TNFRSF1A, SELP, VWF, TFRC, PRTN3, PDGFA

Column: 12014_2021_9329_MOESM1_ESM.docx-2-Protein_name
Genes (30): CD6, CXCL10, CDCP1, CCL11, AXIN1, CST5, CSF1, CXCL5, CCL8, CCL2, CXCL1, CCL19, CCL28, CCL7, CCL25, ADA, CD5, CCL23, ARTN, CX3CL1, CCL13, CXCL11, CD8A, CD244, CCL3, CD274, CCL20, CD40, CASP8, CCL4

Column: 12014_2021_9329_MOESM1_ESM.docx-2-Protein_name_1
Genes (30): IL17A, IL2, CXCL6, IL12B, FGF21, FLT3LG, IL1A, IL18, DNER, IFNG, FGF19, FGF23, IL10RB, GDNF, FGF5, IL22RA1, CXCL8, IL2RB, IL13, IL20, IL10, HGF, IL20RA, IL24, CXCL9, IL17C, IL10RA, EIF4EBP1, IL18R1, IL15RA

Column: 12014_2021_9329_MOESM1_ESM.docx-2-Protein_name_2
Genes (32): VEGFA, MMP10, TNFRSF11B, TNFSF10, LIFR, PLAU, IL4, TNFRSF9, TNFSF11, SIRT2, IL33, NRTN, S100A12, MMP1, IL6, LIF, SULT1A1, IL5, SLAMF1, OSM, TGFA, NGF, TNFSF14, KITLG, STAMBP, TNFSF12, NTF3, IL7, TGFB1, TNF, LTA, TSLP

Column: 12014_2021_9329_MOESM1_ESM.docx-3-Protein
Genes (265): TNFSF14, TGM2, CST5, CTSL, TNFRSF11B, PAPPA, AXL, IL1A, TNFRSF9, FABP4, IL4R, MEPE, ITGB2, IL17C, IL33, IL2RA, SERPINA12, IL2RB, COL1A1, PI3, THPO, LDLR, CCL23, TNFSF13B, CASP3, LGALS9, TNFRSF10A, CD40LG, RETN, SORT1, CXCL11, CASP8, PRELP, TNFSF10, ITGB1BP2, DNER, SERPINE1, ADAMTS13, TNFSF12, IL5, CD6, CX3CL1, LEP, TREML2, CEACAM8, CHIT1, KLK6, EPCAM, PECAM1, FGF19, CCL24, IL10RA, CXCL6, CBLIF, CTSD, FCGR2B, CD244, CCL28, SPON2, CXCL9, TSLP, HAO1, GH1, IL13, NRTN, TGFB1, LGALS4, SCGB3A2, OLR1, IFNG, CA5A, CCL2, HMOX1, VEGFD, SELP, GLO1, IL6R, LIFR, IL33R, CD4, IL7, SIRT2, PLAUR, CXCL16, FLT3LG, CNTN1, NTF3, SPON1, DLK1, LTA, TNFRSF1B, MMP7, IKBKG, STAMBP, CXCL1, IL22RA1, CSF1, PIGR, IL1R1, IL6, CCL16, FST, FGF5, TNF, IL4, CPA1, HGF, FAS, GDF15, MERTK, BOC, CCL3, LIF, HAVCR1, SFTPD, OSM, HSPG2, PTX3, ACE2, CTSZ, CD5, IGFBP2, PDGFB, IL16, TNFRSF11A, NPPB, XCL1, IL15RA, CCL8, IL10, CCL19, THBD, IL1R2, REN, TNFRSF13B, SRC, IL20, CSTB, GRN, AZU1, IL12B, AGER, CTRC, ANGPT1, MARCO, FGF21, PGF, TGFA, TNFRSF14, IL36R, OSCAR, VEGFA, LGALS3, SULT1A1, STK4, MMP12, CCL15, IL27, PARP1, PLAT, CCL7, FGF23, S100A12, RARRES2, BMP6, CXCL5, MMP3, IL10RB, MMP2, F2R, MMP10, IDUA, CDH5, MMP1, PRTN3, CXCL8, EGFR, EPHB4, IL20RA, PLAU, CD93, HSPB1, CD8A, ARTN, TNFRSF10C, CD84, CCL4, ACP5, SELE, KITLG, PON3, IL18R1, GDNF, NGF, MPO, CCL25, BLMH, AGRP, SOD2, LPL, SIRPA, PDCD1LG2, TFF3, CXCL10, SELPLG, IL24, F11R, TNFRSF10B, EIF4EBP1, TNFSF11, CD40, PRSS8, PGLYRP1, TIMP4, SLAMF1, CDCP1, F3, DECR1, PDGFA, CCL13, ADA, IL17RA, MB, IL18BP, DCN, CD274, ALCAM, CD163, CCL11, IL18, MMP9, ICAM2, IL17A, CPB1, PCSK9, THBS2, DKK1, AMBP, IL2, CHI3L1, NOTCH3, PRSS27, SPP1, TEK, HBEGF, SLAMF7, LTBR, GP6, AXIN1, GDF2, ADM, TNFRSF1A, CCL20, ANPEP, IGFBP1, IL17D, FABP2, TFRC, FABP6, TFPI, VWF, IL1RN, IGFBP7, CCL17, VSIG2

Column: 12014_2021_9329_MOESM1_ESM.docx-4-Protein
Genes (261): SLAMF1, CXCL5, AMBP, MMP7, TEK, TNFRSF1A, PARP1, NTF3, ALCAM, GP6, IL36R, PGF, TNFRSF14, PDGFA, CCL4, IGFBP2, CD163, GDNF, ITGB2, RETN, AGRP, IL10RB, PGLYRP1, ADAMTS13, CCL13, CPA1, CHI3L1, HAO1, BOC, ADA, SCGB3A2, IGFBP1, MERTK, EIF4EBP1, CXCL9, CSTB, EPCAM, CCL8, LGALS9, IDUA, IL4, ACE2, CCL2, ARTN, BMP6, SFTPD, TNFRSF11B, TGM2, HMOX1, ICAM2, IL1RN, IL6, EGFR, CXCL6, SIRT2, TNFRSF1B, PLAT, IL13, IL5, CCL16, TNFRSF9, PRSS8, PRSS27, TIMP4, FLT3LG, FABP2, THPO, CXCL1, HSPB1, IL1A, TNF, IL1R2, TNFSF13B, SPON1, SOD2, DKK1, IL27, DLK1, CTSZ, EPHB4, CSF1, CCL25, IL16, CDCP1, TNFRSF10A, IL33, CCL24, CD5, SULT1A1, OLR1, ADM, CD8A, MARCO, LTBR, PAPPA, OSM, F3, NOTCH3, CXCL10, PIGR, MMP1, AXL, CCL7, BLMH, SIRPA, MEPE, HGF, SELP, STAMBP, PDCD1LG2, IL17RA, IKBKG, LGALS3, FABP6, NGF, SPP1, CCL3, TREML2, CD274, IL2RB, TNFRSF13B, RARRES2, IL2RA, CEACAM8, PDGFB, TFPI, THBD, MMP10, MB, F2R, TSLP, IL15RA, SORT1, SELE, GDF15, TNFRSF10B, CA5A, LIF, NPPB, CD40, PCSK9, PON3, PLAUR, KLK6, CCL20, COL1A1, IL6R, MMP2, GH1, HSPG2, IL10RA, IL17A, PLAU, CDH5, LTA, MMP3, FCGR2B, FGF19, IL10, PRELP, TGFB1, TNFSF12, IL22RA1, IL7, IL17D, CXCL8, IL1R1, MPO, CCL17, XCL1, SERPINA12, MMP9, S100A12, GRN, TFRC, TNFRSF11A, MMP12, CXCL16, CBLIF, IL18R1, VEGFD, PI3, CX3CL1, LDLR, CTSD, PRTN3, SELPLG, TNFSF14, CHIT1, ITGB1BP2, DCN, AGER, REN, FGF21, TNFSF11, IGFBP7, FABP4, IL18BP, CCL19, THBS2, IL24, AZU1, DNER, ANGPT1, GLO1, PECAM1, CD93, HBEGF, NRTN, FGF5, CCL11, HAVCR1, SLAMF7, FAS, CASP8, IL4R, CTRC, SPON2, LEP, GDF2, CNTN1, CCL15, STK4, VWF, TNFSF10, SERPINE1, LPL, CST5, TNFRSF10C, CXCL11, OSCAR, F11R, SRC, CPB1, LIFR, TGFA, CD6, CD4, PTX3, FST, CCL28, ACP5, CD244, AXIN1, CD40LG, IL20, CD84, ANPEP, IL12B, IL33R, LGALS4, FGF23, TFF3, VSIG2, DECR1, CASP3, KITLG, VEGFA, CCL23, CTSL, IL18
